Gene lists read by software from the paper's tables and supplementary files (Rummagene). Names were converted to human gene symbols, whatever the organism studied; row order is not kept.

Genes (8): CHRNA7, CTNNA2, CYFIP1, GRID1, JAKMIP1, NPHP1, PINX1, PRODH
Column: jamanetwopen-3-e1920415.nxml--Associated_Genes
Caption: clinical features, such as chromosome 8p23.1 duplication syndrome and chromosome 1q21.1 thrombocytopenia-absent radius syndrome (**Table 2**)  Pathogenic and Likely Pathogenic CNVs Associated With Neurodevelopmental DisordersJAKMIP1PRODHGRID1CHRNA7CYFIP1NPHP1CTNNA2PINX1TAR regionCACNA2D3, CACNA1D

Paper: PMC7042875
